Source: Rummagene, which extracts columns of genes from supplementary tables. Genes are given as human symbols even where the study used another organism, and not in the table's order.

Genes (7): MMP9 MMP15 MMP14 MMP17 MMP24 MMP2 MMP16
Column: diagnostics-10-00547.nxml--Stromelysins
Caption: (MT-MMPs), and a heterogenous group containing MMP-12 (Macrophage metallo-elastase), enamelysin (MMP-20), and epilysin (MMP-28) (**Table 1**)  Human matrix metalloproteinase family membersMMP-3MMP-10MMP-11MMP-12MMP-20MMP-28

Genes (5): MMP10 MMP12 MMP28 MMP20 MMP3
Column: diagnostics-10-00547.nxml--Unnamed_4

Paper: PMC7460349
